Gene lists read by software from the paper's tables and supplementary files (Rummagene). Names were converted to human gene symbols, whatever the organism studied; row order is not kept.

Genes (7): DES, DYSF, GNE, LDB3, MYOT, NEB, TTN
Column: v1.xml-Table_2-Gene_involved

Paper: PMC2760969
